Paper: PMC12524768
Source: Rummagene, which extracts columns of genes from supplementary tables. Genes are given as human symbols even where the study used another organism, and not in the table's order.

Column: ijms-26-09797.nxml-Table_1-ZIP_Transporters_Importers
Genes (11): SLC39A1, SLC39A10, SLC39A11, SLC39A12, SLC39A13, SLC39A14, SLC39A5, SLC39A6, SLC39A7, SLC39A8, SLC39A9
